Paper: PMC13637303
Source: Rummagene, which extracts columns of genes from supplementary tables. Genes are given as human symbols even where the study used another organism, and not in the table's order.

Column: 12967_2026_8505_MOESM2_ESM.xlsx-Table-1_Protein_counts-Table_1_Proteins_selected_from_all_54_feature-_selection_configurations
Genes (162): FGFR2, FABP1, IL18BP, CD99, PLXNB2, SMOC1, HYOU1, RBP5, OCLN, FGFBP1, MB, IL10RB, ADGRD1, CCN5, EDA2R, CST3, PLAUR, LRP11, UBQLN3, NBL1, RELT, CNTN5, CRIM1, CALCA, LRIG3, LPL, KRT18, CHI3L1, NUCB2, MMP3, ATRN, VWA1, IGSF3, PSME2, PGF, RIDA, SIAE, TNFRSF11A, WFDC12, TNFRSF9, TPP1, TNFRSF12A, IGDCC4, RGMB, LGALS4, MOCS2, WFDC2, ITGA11, NOS3, CLEC1A, LMNB2, PSPN, STC1, ASGR1, RNASE1, KEL, FSTL3, MYBPC1, GPR37, TNFRSF1B, SPINT3, GGT1, DPT, CCL16, MMP12, TNFRSF1A, KLK3, MIF, PLTP, NECTIN4, OXT, PON3, ATRAID, COL15A1, NFASC, CA5A, HGF, UMOD, NCAN, PZP, RBFOX3, GLA, LAMP1, IL33R, CCL21, PROK1, ACE2, FABP3, NPL, CDHR2, IGFBP6, TEX101, HSPG2, PKD2, ADM, CD38, CDH2, ADGRG1, EFNA4, RTN4R, INSL3, CD59, ESAM, IGFBP4, PTGDS, TAFA5, HSPB6, CYTL1, TNFRSF6B, ACRV1, HAVCR2, PRAP1, PLAT, CD300E, PILRB, ACY1, SMOC2, ADGRG2, SHISA5, TRIM58, REN, GDF15, ADRA2A, MYL3, MAD1L1, ANG, TNFRSF10B, RNASE6, SCARB2, AGRN, CFD, INHBB, CLEC14A, CDH15, NECTIN2, CRELD1, RNASET2, VSIG4, IGSF9, CDNF, BMPER, TGFBR2, IGFBPL1, PALM2AKAP2, NPC2, FUOM, COL18A1, MVK, LCN2, CHCHD10, DSC2, EPHA1, GFRA1, DCN, ADIPOQ, COL6A3, EPHB4, PRSS8, TNFRSF14, NEFL, FGF21, MFAP5

Column: 12967_2026_8505_MOESM2_ESM.xlsx-Table-3_Cox_regression-Table_3_Associations_between_the_top_10_proteins_and_incident_gout
Genes (10): EDA2R, HAVCR2, FGFBP1, UBQLN3, VSIG4, MB, LPL, DCN, NCAN, PILRB
